Paper: PMC11696468
Gene lists read by software from the paper's tables and supplementary files (Rummagene). Names were converted to human gene symbols, whatever the organism studied; row order is not kept.

Column: 41467_2024_55066_MOESM1_ESM.pdf-2-Gene
Genes (30): UBE2I, CALM1, PPARG, NPC1, MPL, KCNE1, BRCA2, PTEN, SERPINE1, RAF1, MSH2, ACE2, SRC, TP53, PPM1D, TPK1, CD19, BRCA1, CBS, SHOC2, ERBB2, OTC, ADRB2, SUMO1, AICDA, CCR5, KCNH2, TPMT, PRKN, SCN5A
